Paper: PMC9873950 (part 1 of 2)
Source: Rummagene, which extracts columns of genes from supplementary tables. Genes are given as human symbols even where the study used another organism, and not in the table's order.

Column: mmc2.xls-angiotgenesetHUGO-AngiogenesisSignature
Caption: endothelial cell and T cell activity were compiled from the Molecular Signatures Database (MSigDB, **Table S1**)  Table S1. List of gene sets used to score angiogenic and T cell function, supplemental material related to Figure 1
Genes (55): ITGAV, JAG1, MSX1, VTN, TIE1, ROBO4, APOH, TEK, LUM, STC1, ENG, PGLYRP1, PF4, KCNJ8, COL3A1, OLR1, COL5A2, EMCN, VWF, ECSCR, JAG2, LDB2, FSTL1, THBD, SPP1, LRPAP1, RHOJ, ADGRL4, ADGRF5, PTPRB, APP, VCAN, KDR, MYCT1, ESAM, SPARCL1, VAV2, PDGFA, SERPINA5, SLCO2A1, S100A4, TIMP1, FGFR1, NRP1, PTK2, CD93, LPL, CXCL6, TNFRSF21, CCND2, POSTN, CLEC14A, VEGFA, PRG2, CDH5

Column: mmc2.xls-angiotgenesetHUGO-POSITIVE_REGULATION_OF_ANGIOGENESIS
Genes (10): RHOB, SPHK1, ANGPTL3, AGGF1, TNFSF12, CHRNA7, BTG1, ANGPTL4, RUNX1, AMOT

Column: mmc2.xls-angiotgenesetHUGO-HALLMARK_ANGIOGENESIS
Genes (36): VCAN, COL5A2, LRPAP1, PF4, JAG1, PTK2, TNFRSF21, CXCL6, LUM, PGLYRP1, JAG2, KCNJ8, FSTL1, MSX1, TIMP1, LPL, STC1, ITGAV, PRG2, PDGFA, OLR1, NRP1, VTN, VAV2, APOH, COL3A1, SPP1, FGFR1, SLCO2A1, THBD, CCND2, VEGFA, SERPINA5, POSTN, S100A4, APP

Column: mmc2.xls-angiotgenesetHUGO-GO_POSITIVE_REGULATION_OF_SPROUTING_ANGIOGENESIS
Genes (41): SRPX2, KLF4, ITGA5, ABL1, TJP1, DLL1, S100A1, PKM, HDAC9, APLNR, FGF1, JAK1, FOXC2, HDAC7, CIB1, MAP3K3, JMJD8, PDPK1, IL10, FGFBP1, ANXA1, HMOX1, VEGFA, KDR, FUT1, PLK2, SMAD1, JCAD, NRP1, FGF2, BMPER, AGTR1, GHSR, PTGS2, APELA, GHRL, GATA2, PPP1R16B, AKT3, PIK3C2A, RHOJ

Column: mmc2.xls-angiotgenesetHUGO-GO_POSITIVE_REGULATION_OF_CELL_MIGRATION_INVOLVED_IN_SPROUTING_ANGIOGENESIS
Genes (21): ABL1, RHOJ, FGF2, HDAC7, NRP1, SRPX2, PLK2, FOXC2, HMOX1, PTGS2, VEGFA, ANXA1, PIK3C2A, JCAD, FGFBP1, KDR, HDAC9, MAP3K3, GATA2, AKT3, CIB1

Column: mmc2.xls-angiotgenesetHUGO-GO_CELL_MIGRATION_INVOLVED_IN_SPROUTING_ANGIOGENESIS
Genes (54): CIB1, STARD13, CLEC14A, MAP3K3, SLIT2, CRIPTO, RHOJ, MEOX2, SRF, ANXA1, RHOA, VEGFA, ABL1, GATA2, PIK3C2A, THBS1, PDCD10, KDR, SRPX2, HDAC9, ROBO1, FBXW7, KLF4, HMOX1, FGF2, GPLD1, AKT1, ADTRP, FOXC2, HDAC7, CARD10, TBXA2R, MMRN2, PIK3R3, PLK2, GREM1, DLL4, ITGB1, NOTCH1, NRP1, EGR3, NR4A1, MAP2K5, HDAC5, JCAD, ITGB1BP1, PTGS2, AKT3, NR2E1, FGFBP1, SPRED1, EPHB4, MIA3, EFNB2

Column: mmc2.xls-angiotgenesetHUGO-ANGIOGENESIS
Genes (48): EPGN, CANX, CHRNA7, SERPINF1, SPINK5, CXCL8, PLG, HTATIP2, IL18, ANG, TGFB2, ACVRL1, TNFSF12, AMOT, BTG1, ANGPTL3, FOXO4, ROBO4, NUCLEOLIN, SHH, AGGF1, MYH9, EGF, PML, COL4A2, NPR1, SCG2, PROK2, ATP5IF1, COL4A3, NOTCH4, THY1, C1GALT1, PF4, RNH1, VEGFA, RHOB, EMCN, IL17F, NF1, NPPB, RUNX1, STAB1, CDH13, SPHK1, ANGPTL4, ERAP1, TNNI3

Column: mmc2.xls-angiotgenesetHUGO-KEGG_LEUKOCYTE_TRANSENDOTHELIAL_MIGRATION
Genes (116): NCF2, CLDN1, CDC42, CLDN18, ACTB, ARHGAP35, CLDN7, PIK3CA, CLDN23, CLDN3, THY1, EZR, CLDN2, MAPK14, ACTN3, PIK3R3, CLDN19, CLDN10, SIPA1, CLDN16, CLDN6, PLCG1, RAC1, MYL2, PIK3CD, MYL12A, RAP1A, PIK3R5, CLDN11, RAC2, PLCG2, PTPN11, ARHGAP5, TXK, VAV2, PIK3CG, CLDN22, ACTN4, CYBB, ITGA4, PIK3CB, PRKCG, PECAM1, AFDN, MMP9, VASP, NCF4, MYL10, BCAR1, GNAI1, PRKCB, CLDN4, CTNNA1, CTNNA3, CXCR4, MYL12B, GNAI2, ITGB1, CTNNA2, CTNNB1, ITGAM, PRKCA, CLDN15, MSN, MMP2, MYL11, VAV1, PIK3R2, ACTG1, RHOH, CYBA, ROCK2, ICAM1, OCLN, VAV3, GNAI3, ESAM, VCAM1, MYL9, RASSF5, CLDN9, RAPGEF4, ROCK1, RHOA, MAPK12, CLDN14, F11R, CXCL12, NOX3, MAPK11, VCL, PTK2, ITGB2, MAPK13, NCF1, PXN, CDH5, MYL7, ACTN2, ACTN1, CLDN20, JAM2, MYL5, RAPGEF3, CD99, CLDN8, JAM3, CLDN5, CLDN17, PTK2B, ITK, CTNND1, PIK3R1, NOX1, ITGAL, RAP1B

Column: mmc2.xls-angiotgenesetHUGO-LU_TUMOR_ENDOTHELIAL_MARKERS_UP
Genes (22): STC1, TNFAIP6, RPS11, ADAM12, LCP2, POSTN, PAMR1, MXRA5, CHN1, MMP9, ADAP2, HOPX, HSPA6, TNFRSF21, TWIST1, FZD10, WDR77, EGFL6, PLXDC1, PMAIP1, VCAN, COL5A3

Column: mmc2.xls-angiotgenesetHUGO-GO_VASCULAR_ENDOTHELIAL_GROWTH_FACTOR_ACTIVATED_RECEPTOR_ACTIVITY
Genes (7): FLT1, FLT3, PDGFRA, FLT4, NRP2, KDR, NRP1

Column: mmc2.xls-angiotgenesetHUGO-GO_REGULATION_OF_VASCULAR_ENDOTHELIAL_GROWTH_FACTOR_RECEPTOR_SIGNALING_PATHWAY
Genes (30): GRB10, MMRN2, HGS, VEGFC, PTPN1, PRKD2, TMEM204, EMILIN1, TNMD, PDCD6, CADM4, ARNT, FGF10, ITGB3, MT3, HIF1A, NEDD4, VTN, HHEX, FGF9, FZD4, DAB2IP, CNMD, IL1B, FGF18, PRKCB, NIBAN2, EPN2, ITGA5, MYOF

Column: mmc2.xls-angiotgenesetHUGO-GO_REGULATION_OF_LEUKOCYTE_ADHESION_TO_VASCULAR_ENDOTHELIAL_CELL
Genes (26): TRAF6, IL6, RELA, ITGA4, ETS1, CXCL12, FUT9, MDK, NFAT5, SELP, FUT4, FUT7, KLF4, PTAFR, ELANE, ICAM1, SELE, ALOX5, CCL28, ITGB2, CCR2, CCL25, RHOA, CCL21, IRAK1, TNF

Column: mmc2.xls-angiotgenesetHUGO-GO_REGULATION_OF_ENDOTHELIAL_TUBE_MORPHOGENESIS
Genes (6): FOXP1, FGF1, ITGAX, ADAMTS12, ALOX12, CXCL10

Column: mmc2.xls-angiotgenesetHUGO-GO_REGULATION_OF_ENDOTHELIAL_CELL_CHEMOTAXIS
Genes (21): NOTCH1, HRG, KDR, MET, LGMN, FGF18, HSPB1, CXCL13, SEMA5A, SMOC2, FGF4, FGF16, VEGFA, PRKD1, TMSB4X, FGF1, FGF2, FGFR1, PRKD2, THBS1, P2RX4

Column: mmc2.xls-angiotgenesetHUGO-GO_REGULATION_OF_CELLULAR_RESPONSE_TO_VASCULAR_ENDOTHELIAL_GROWTH_FACTOR_STIMULUS
Genes (22): SMOC2, SPRY2, ADAMTS12, TSPAN12, SEMA6A, DAB2IP, MYO1C, ADGRA2, IL12B, XDH, DLL1, ATP2B4, CADM4, PTP4A3, ROBO1, IL12A, DCN, CD63, HRG, ADAMTS3, CCBE1, JCAD

Column: mmc2.xls-angiotgenesetHUGO-GO_POSITIVE_REGULATION_OF_VASCULAR_ENDOTHELIAL_GROWTH_FACTOR_SIGNALING_PATHWAY
Genes (6): ADAMTS3, JCAD, CCBE1, MYO1C, SMOC2, ROBO1

Column: mmc2.xls-angiotgenesetHUGO-GO_POSITIVE_REGULATION_OF_VASCULAR_ENDOTHELIAL_GROWTH_FACTOR_RECEPTOR_SIGNALING_PATHWAY
Genes (13): MT3, ARNT, ITGA5, PRKD2, IL1B, VTN, HIF1A, ITGB3, FGF9, GRB10, FGF18, FGF10, PRKCB

Column: mmc2.xls-angiotgenesetHUGO-GO_POSITIVE_REGULATION_OF_VASCULAR_ENDOTHELIAL_GROWTH_FACTOR_PRODUCTION
Genes (28): CCBE1, C3AR1, ISL1, ARNT, IL6, RORA, NODAL, HIF1A, IL1A, EIF2AK3, NOX1, ADORA2B, GATA4, SULF2, IL6ST, CYP1B1, C5, IL1B, ATF4, TGFB1, PTGS2, SULF1, C3, FLT4, C5AR1, HPSE, BRCA1, CXCL17

Column: mmc2.xls-angiotgenesetHUGO-GO_POSITIVE_REGULATION_OF_VASCULAR_ENDOTHELIAL_CELL_PROLIFERATION
Genes (16): PDPK1, SP1, FGFR1, ITGA4, SIRT6, ADAM17, PLCG1, GHSR, AKT3, FGF2, STAT3, APLN, MDK, HMGB1, IGF2, GHRL

Column: mmc2.xls-angiotgenesetHUGO-GO_POSITIVE_REGULATION_OF_LEUKOCYTE_ADHESION_TO_VASCULAR_ENDOTHELIAL_CELL
Genes (20): CCR2, RELA, IL6, FUT7, ETS1, ALOX5, ITGA4, MDK, RHOA, IRAK1, ICAM1, ITGB2, SELE, PTAFR, NFAT5, TRAF6, SELP, TNF, ELANE, FUT4

Column: mmc2.xls-angiotgenesetHUGO-GO_POSITIVE_REGULATION_OF_ENDOTHELIAL_CELL_PROLIFERATION
Genes (94): GDF2, CYBA, VEGFB, CCL11, PDCD6, RPTOR, HTR2B, NRP1, GATA2, APLNR, MYDGF, ADAM17, HMGB2, TNFSF12, LRG1, PRKCA, F3, SCG2, TGFBR1, CAV2, SIRT1, SP1, STAT5A, BMP6, BMPR2, PDCL3, EGFL7, ARNT, NRAS, MDK, ACVRL1, HMGB1, VIP, AKT1, CCR3, FGF2, BMP4, ANG, AGTR1, ITGB3, PPP1R16B, STAT3, PRKD2, AKT3, ECM1, PLXNB3, FGFR1, PGF, HIF1A, FGFBP1, SIRT6, NRP2, NR4A1, CCL26, NF1, RICTOR, CCL24, PDGFB, EMC10, KDR, CXCL12, HMOX1, ZNF580, WNT5A, VEGFA, ARG1, JCAD, PLCG1, CDH13, EGR3, THBS4, PRKD1, PROX1, VASH2, APELA, NRARP, VEGFD, WNT2, DYSF, SEMA5A, MTOR, AGGF1, PDPK1, GHRL, JUN, APLN, FLT4, IGF2, BMP2, VEGFC, GHSR, ITGA4, IL10, TEK

Column: mmc2.xls-angiotgenesetHUGO-GO_POSITIVE_REGULATION_OF_ENDOTHELIAL_CELL_MIGRATION
Genes (101): FUT1, FGF18, ALOX12, TEK, HDAC7, MAP3K3, ROCK2, SMOC2, GATA3, ATP5F1B, AKT1, PTK2B, SEMA5A, MET, CIB1, VEGFC, MAP2K3, GPLD1, PDGFB, SRPX2, PRKD2, ZC3H12A, PLK2, BCAR1, SASH1, ADAM17, PDPK1, PLPP3, ANXA3, EDN1, PROX1, FLT4, FOXP1, GFUS, P2RX4, NFE2L2, CRIPTO, WNT5A, RRAS, PRKCA, AGT, ANGPT4, AMOTL1, ITGB3, NRP1, BMPR2, GATA2, ANGPT1, CCBE1, FGF1, FGF16, WNT7A, ITGB1BP1, PRKD1, ABL1, NOS3, FGF2, THBS1, CD40, ATP5F1A, EMC10, ZNF580, LGMN, RHOJ, AAMP, HIF1A, GRN, CALR, ADGRA2, RHOB, ATOH8, SP1, HMOX1, SPARC, RIN2, HDAC9, BCAS3, SIRT1, FOXC2, SCARB1, NUS1, STAT5A, KDR, GPI, HSPB1, NRP2, TGFB1, FGFBP1, ETS1, PLCG1, ANXA1, PTGS2, BMP4, FGFR1, AKT3, TMSB4X, HMGB1, PIK3C2A, JCAD, VEGFA, PDCD6

Column: mmc2.xls-angiotgenesetHUGO-GO_POSITIVE_REGULATION_OF_ENDOTHELIAL_CELL_CHEMOTAXIS_BY_VEGF_ACTIVATED_VASCULAR_ENDOTHELIAL_GROWTH_FACTOR_RECEPTOR_SIGNALING_PATHWAY
Genes (5): VEGFA, PRKD1, PRKD2, HSPB1, KDR

Column: mmc2.xls-angiotgenesetHUGO-GO_POSITIVE_REGULATION_OF_ENDOTHELIAL_CELL_CHEMOTAXIS
Genes (15): KDR, HSPB1, MET, VEGFA, P2RX4, FGF18, SMOC2, PRKD2, FGF16, SEMA5A, FGFR1, TMSB4X, FGF2, PRKD1, LGMN

Column: mmc2.xls-angiotgenesetHUGO-GO_POSITIVE_REGULATION_OF_CELL_MIGRATION_BY_VASCULAR_ENDOTHELIAL_GROWTH_FACTOR_SIGNALING_PATHWAY
Genes (7): MYO1C, VEGFA, PRKD1, KDR, PRKD2, HSPB1, GAB1

Column: mmc2.xls-angiotgenesetHUGO-GO_POSITIVE_REGULATION_OF_BLOOD_VESSEL_ENDOTHELIAL_CELL_MIGRATION
Genes (53): PLCG1, PRKCA, AMOTL1, PTGS2, ATP5F1B, NRP1, MAP3K3, GATA2, P2RX4, ATP5F1A, HIF1A, FGFR1, ETS1, CD40, AKT3, VEGFA, STAT5A, SRPX2, PDPK1, NUS1, HDAC7, SIRT1, PRKD1, PDGFB, TMSB4X, RHOJ, HMGB1, AKT1, VEGFC, CIB1, FGFBP1, HMOX1, ADAM17, FOXC2, PIK3C2A, ANXA1, THBS1, KDR, FGF2, FGF18, TGFB1, NOS3, PLK2, HDAC9, NFE2L2, MAP2K3, ALOX12, JCAD, ANGPT4, SP1, PRKD2, ANGPT1, HSPB1

Column: mmc2.xls-angiotgenesetHUGO-GO_LEUKOCYTE_ADHESION_TO_VASCULAR_ENDOTHELIAL_CELL
Genes (42): MDK, IRAK1, CCL25, CCR2, ALOX5, KLF4, FUT4, ETS1, VCAM1, TRAF6, ITGB1, PODXL2, GCNT1, SPN, CCL21, NFAT5, TNF, CXCL12, ITGB7, SELP, CX3CR1, SELE, LEP, FUT9, PTAFR, RHOA, ADD2, ELANE, SLC39A8, IL6, ITGB2, ITGA4, ROCK1, FUT7, RELA, SELPLG, MADCAM1, JAM2, CCL28, ICAM1, SELL, GOLPH3

Column: mmc2.xls-angiotgenesetHUGO-GO_ENDOTHELIAL_CELL_MIGRATION
Genes (209): SCG2, WNT5A, CLEC14A, EPHA2, GPI, BMP10, PTN, GATA3, RHOB, VASH1, FAP, LGALS8, FOXP1, HIF1A, BMP4, GRN, ABL1, HRG, LPXN, DPP4, ANXA1, PDPK1, VEGFA, AMOT, LGALS12, ANXA3, MEF2C, GPLD1, P2RX4, PLPP3, EFNA1, CALR, APOH, TGFBR1, JUP, NF1, ITGB1, ANGPT4, SEMA5A, CDH5, STC1, DCN, GADD45A, ZC3H12A, SLIT2, RRAS, SYNJ2BP, ITGB3, CORO1B, FUT1, STAT5A, CRIPTO, S100A2, SPRED1, SH3BP1, GDF2, PRSS3, EFNB2, DNAJA4, BCAR1, FGF2, ID1, SASH1, HMGB1, BMPER, NUS1, NFE2L2, VEGFC, CDH13, HSPB1, PRKX, FOXC2, DLL4, LGMN, PTP4A3, ATP5F1A, FGF4, ADTRP, SCARB1, ROBO1, PRKD1, ATOH8, ATP2B4, HDAC5, AKT3, APOE, AGTR2, MIA3, SMOC2, LOXL2, SIRT1, CD40, GLUL, WNT7A, EMC10, BMPR2, TGFB1, NRP2, RGCC, PTGS2, ADAMTS9, NR2F2, PLEKHG5, PIK3C2A, HDAC7, PRKD2, EDN1, NR4A1, PLXND1, PTK2B, PDCD10, MECP2, FGF1, SPARC, AMOTL1, NOS3, MAP2K5, PRKCA, PRCP, PTEN, STARD13, MAP2K3, PTPRM, CIB1, SVBP, ACVRL1, PDCD6, MAP3K3, SEMA4A, KRIT1, PTK2, SRF, FBXW7, TEK, HMOX1, RHOJ, APOA1, ADGRB1, SOX18, PIK3CA, GATA2, CEACAM1, ITGB2, ITGB1BP1, CARD10, SERPINF1, RHOA, PROX1, S100P, AGT, ATP5F1B, GPX1, CCBE1, FGF18, ADGRA2, ETS1, MYH9, ANGPT1, RIN2, PIK3R3, PECAM1, AAMP, NR2E1, MET, TNF, THBS1, KDR, SRPX2, GREM1, PAXIP1, GIPC1, RAB13, DAB2IP, BCAS3, ROCK2, PLCG1, PXN, TBXA2R, JCAD, MMRN2, TMSB4X, FGFR1, HDAC9, EGR3, CYP1B1, CXCL13, EPHB4, ALOX12, CSNK2B, SP100, EMP2, FLT4, GFUS, NOTCH1, AKT1, PLK2, PDGFB, PPARG, FGFBP1, MEOX2, SP1, FGF16, KLF4, NRP1, TNFSF12, ADAM17, CCN3, ANGPT2, ZNF580

Column: mmc2.xls-angiotgenesetHUGO-GO_ENDOTHELIAL_CELL_CHEMOTAXIS
Genes (28): EGR3, VEGFA, CCN3, PLEKHG5, P2RX4, RAB13, FGF18, MET, NRP1, FGF1, FGFR1, LGMN, SMOC2, TMSB4X, CXCL13, SEMA5A, CORO1B, HRG, NR4A1, NOTCH1, FGF2, PRKD1, FGF4, FGF16, THBS1, KDR, PRKD2, HSPB1

Column: mmc2.xls-angiotgenesetHUGO-GO_ENDOTHELIAL_CELL_ACTIVATION
Genes (10): SMAD4, HOXA9, CXCL10, PRMT5, BMPER, P2RX4, TGFBR1, APOLD1, FOXP1, TCIM

Column: mmc2.xls-angiotgenesetHUGO-GO_BLOOD_VESSEL_ENDOTHELIAL_CELL_MIGRATION
Genes (116): VEGFA, PRCP, CARD10, FBXW7, KDR, ETS1, VEGFC, NOTCH1, NF1, AKT3, DLL4, GREM1, MMRN2, NOS3, PLCG1, SPRED1, PRKD2, STARD13, GADD45A, PTK2B, FGFR1, ATP5F1A, MIA3, FGFBP1, VASH1, APOE, FGF18, CIB1, CDH5, HSPB1, EMP2, NR2E1, SP1, NUS1, FOXC2, PRKD1, GATA2, TBXA2R, PLK2, HDAC5, STAT5A, MEOX2, HMGB1, ATP2B4, HRG, GPX1, ID1, ANGPT1, PPARG, JCAD, RHOJ, HDAC7, HDAC9, ADTRP, CRIPTO, FGF2, SLIT2, PDCD10, PIK3C2A, PDPK1, KLF4, ITGB1, TNF, SIRT1, RHOA, CSNK2B, ATP5F1B, SRPX2, PDGFB, ITGB1BP1, TGFB1, NR4A1, TMSB4X, AMOT, PRKCA, PTGS2, MEF2C, MAP2K3, ROBO1, ADAM17, APOA1, THBS1, CD40, MAP3K3, ACVRL1, JUP, P2RX4, GDF2, SCARB1, RGCC, GPLD1, MAP2K5, AGTR2, MECP2, AMOTL1, ANGPT4, CLEC14A, NFE2L2, AKT1, SOX18, ANGPT2, HIF1A, SRF, ABL1, EPHB4, ALOX12, PIK3R3, EFNA1, EGR3, SH3BP1, ANXA1, EFNB2, HMOX1, NRP1, EPHA2, MYH9

Column: mmc2.xls-angiotgenesetHUGO-GO_T_CELL_CHEMOTAXIS
Genes (28): TMEM102, CXCL13, CCL3, STK39, S100A7, XCL2, XCL1, WNT5A, SLC12A2, PIK3CG, CXCL16, DEFA1B, GPR183, CXCL10, CCR2, CXCR3, CCL5, WNK1, ADAM17, CXCL11, CCL21, DEFA1, CCL26, OXSR1, CCL27, TNFSF14, ADAM10, PIK3CD

Column: mmc2.xls-angiotgenesetHUGO-GO_T_CELL_MEDIATED_IMMUNITY
Genes (103): ZP3, SASH3, CTSC, FCGR2B, CD1A, MALT1, CLEC4G, HPRT1, KDELR1, HLA-F, TBX21, CD8A, CD1D, MYO1G, IL12A, SLC22A13, IL18, MICA, FBXO38, CD46, HMGB1, TREX1, SMAD7, HLA-B, CD1C, RIPK3, TNFSF4, STX7, JAG1, TRAF2, IL18RAP, PRKCZ, CD81, PPP3CB, IFNA2, IL7R, GATA3, IL18R1, ICAM1, CLC, CYRIB, FUT7, RAB27A, GFUS, HLA-A, IL1R1, CCR2, SLC11A1, MAP3K7, DENND1B, DLG1, IL31RA, AIRE, SCART1, NLRP3, TRAF6, CTSH, IL23A, HLA-E, LILRB1, WAS, IL4, BTN3A3, PTPRC, IL1B, IL20RB, PRF1, DUSP22, CD1E, IL6, MR1, CD70, IL12RB1, STARD7, FADD, GNL1, P2RX7, HLA-G, CEACAM1, GZMM, RFTN1, IL12B, CD1B, BTN3A2, ARG1, ZBTB1, HFE, FZD5, FOXP3, RSAD2, NECTIN2, TNFRSF1B, EMP2, CD55, IFNB1, AGER, XCL1, TRPM4, B2M, PVR, AZGP1, IL23R, HSPD1

Column: mmc2.xls-angiotgenesetHUGO-GO_T_CELL_MEDIATED_IMMUNE_RESPONSE_TO_TUMOR_CELL
Genes (6): FBXO38, HMGB1, SLC22A13, HLA-A, MR1, HSPD1

Column: mmc2.xls-angiotgenesetHUGO-GO_T_CELL_MEDIATED_CYTOTOXICITY
Genes (44): B2M, PVR, CD1A, XCL1, HLA-F, CD1B, FADD, CD1E, STX7, FCGR2B, HLA-E, HLA-A, IL12B, CD1C, HPRT1, CYRIB, PTPRC, IL23R, GFUS, RIPK3, AZGP1, CTSH, MR1, GZMM, IL12A, LILRB1, IL12RB1, HFE, P2RX7, HLA-G, NECTIN2, CD1D, RAB27A, HLA-B, MICA, PRF1, EMP2, IL7R, CTSC, PPP3CB, IL23A, CEACAM1, SLC22A13, AGER

Column: mmc2.xls-angiotgenesetHUGO-GO_T_CELL_EXTRAVASATION
Genes (13): RIPK3, ICAM1, CCR2, CCL2, CD99L2, F11R, FADD, XG, CRKL, CD99, IL27RA, CRK, ITGAL

Column: mmc2.xls-angiotgenesetHUGO-GO_T_CELL_DIFFERENTIATION_INVOLVED_IN_IMMUNE_RESPONSE
Genes (70): SPN, CD80, CD86, ZBTB7B, ZFPM1, RORA, TSC1, RELB, MYB, MTOR, FGL2, ZC3H12A, FOXP1, TMEM98, IRF4, BCL3, IL21, IL12RB1, IFNL1, LEF1, RIPK2, LY9, IL4, BATF, CCL19, STAT3, LGALS9, CLEC4E, RC3H2, SOCS5, IL4R, IFNG, PTGER4, IL12B, IL27, SEMA4A, JAK3, MALT1, STAT6, IL23R, FCER1G, PCK1, TBX21, IL18R1, BCL6, GATA3, IL23A, GPR183, TNFSF4, CD46, IL6, RC3H1, RORC, FOXP3, HMGB1, NLRP3, IL2, ATP7A, IL18, SMAD7, CLEC4D, SLAMF6, NFKBID, HLX, ANXA1, PRKCZ, RARA, LOXL3, NFKBIZ, EOMES

Column: mmc2.xls-angiotgenesetHUGO-GO_T_CELL_APOPTOTIC_PROCESS
Genes (49): PIP, TSC22D3, DNAJA3, BMP4, LMBR1L, CD27, ZC3H8, BCL10, BAK1, DOCK8, JAK3, GPAM, ADAM8, GIMAP8, CD274, PRKCQ, EFNA1, FAS, DFFA, BCL2L11, FADD, LGALS16, LGALS13, IL2RA, FASLG, GLI3, BAX, ARG2, IDO1, LGALS3, IL7R, HIF1A, RAG1, CLC, CCL5, AKT1, PDCD1, TP53, PRELID1, PTCRA, SLC46A2, LGALS14, KDELR1, ADA, RIPK3, WNT5A, LGALS9, NFKBID, RIPK1

Column: mmc2.xls-angiotgenesetHUGO-GO_T_CELL_ANTIGEN_PROCESSING_AND_PRESENTATION
Genes (5): WAS, ICAM1, HFE, TREX1, RFTN1

Column: mmc2.xls-angiotgenesetHUGO-GO_T_CELL_ACTIVATION_INVOLVED_IN_IMMUNE_RESPONSE
Genes (108): ICAM1, IL2, LY9, IL12B, APBB1IP, BCL6, STAT6, LEF1, IL6, SEMA4A, MTOR, HAVCR2, IFNB1, IFNA2, IFNA21, CD80, PCK1, EIF2AK4, ZC3H12A, TP53, RORA, SLC11A1, LGALS3, ZBTB7B, CD74, IL12RB1, LCP1, NFKBID, IFNA6, IL23R, LOXL3, IL21, LGALS9, FCER1G, PSEN1, CEACAM1, RORC, BATF, IFNA5, IFNG, FGL2, IFNE, IL18, IFNA4, ANXA1, RAB27A, IFNA14, ATP7A, CD1C, ZFPM1, PTGER4, LILRB1, TNFSF18, STAT3, GATA3, CD86, IL18R1, IRF4, SLAMF6, CLEC4E, PRKCZ, FOXP3, IL4, IFNA7, ITGAL, IFNA10, HLA-DMB, IFNA8, F2RL1, TBX21, NFKBIZ, IFNW1, EOMES, BCL3, CD81, IFNA16, HMGB1, IL23A, MALT1, MDK, FCGR2B, IL4R, IFNA17, RC3H1, IFNA1, IFNK, IFNA13, CD46, RARA, SPN, TSC1, SMAD7, GPR183, IFNL1, SOCS5, HLX, FOXP1, RC3H2, RELB, MYB, JAK3, TNFSF4, RIPK2, TMEM98, IL27, CLEC4D, NLRP3, CCL19

Column: mmc2.xls-angiotgenesetHUGO-GO_REGULATION_OF_T_CELL_RECEPTOR_SIGNALING_PATHWAY
Genes (43): PTPN6, LILRB4, NECTIN2, EZR, SH2D1A, RELA, RAB29, PRKD2, CD300A, DUSP22, CD160, DUSP3, TRAT1, UBASH3A, CARD11, THY1, ELF1, RPS3, SLA2, BTN2A2, PTPN22, CD226, GBP1, CD81, LGALS3, PTPN2, MALT1, PAWR, RC3H1, TESPA1, CYLD, PTPRJ, CEACAM1, PRNP, CACNA1F, PHPT1, CCR7, BCL10, ADA, LCK, PVRIG, KCNN4, DGKZ

Column: mmc2.xls-angiotgenesetHUGO-GO_REGULATION_OF_T_CELL_MIGRATION
Genes (44): RHOA, SELENOK, ADAM8, AIRE, LRCH1, APOD, ECM1, RIPOR2, DOCK8, CRKL, CXCL12, WNT5A, S100A7, FADD, CCL21, CCL5, CCL27, CCR6, CD200R1, GPR15LG, CCR2, TNFRSF14, OXSR1, RIPK3, XCL2, APP, CRK, AIF1, CCL20, STK39, SPN, CD99L2, ITGA4, XCL1, ADAM17, PYCARD, IL27RA, CXCL10, CD200, CXCL13, WNK1, TNFSF14, TMEM102, ADAM10

Column: mmc2.xls-angiotgenesetHUGO-GO_REGULATION_OF_T_CELL_MEDIATED_IMMUNITYAGER
Genes (71): IL6, IL23A, PRKCZ, HLA-E, B2M, HLA-G, LILRB1, ZP3, FBXO38, HMGB1, TRPM4, IL20RB, MAP3K7, CEACAM1, IL18, STX7, IFNA2, FOXP3, FCGR2B, IL23R, FUT7, RSAD2, CCR2, SLC22A13, CD1A, CYRIB, HSPD1, PVR, HLA-A, NLRP3, FADD, CLC, IL7R, AZGP1, CD1D, IFNB1, XCL1, TNFSF4, PTPRC, IL12RB1, FZD5, CLEC4G, SMAD7, MALT1, IL18R1, WAS, IL1R1, P2RX7, HLA-F, ZBTB1, HLA-B, TRAF2, IL1B, HFE, NECTIN2, CD1E, IL12A, CD1B, RIPK3, TBX21, CD81, ARG1, PPP3CB, GATA3, DUSP22, MR1, IL12B, SASH3, TRAF6, TNFRSF1B, CD1C

Column: mmc2.xls-angiotgenesetHUGO-GO_REGULATION_OF_T_CELL_MEDIATED_IMMUNE_RESPONSE_TO_TUMOR_CELL
Genes (5): FBXO38, HSPD1, MR1, HMGB1, SLC22A13

Column: mmc2.xls-angiotgenesetHUGO-GO_REGULATION_OF_T_CELL_MEDIATED_CYTOTOXICITY
Genes (35): IL23A, CD1B, IL12A, CYRIB, AZGP1, HLA-F, XCL1, CD1C, SLC22A13, STX7, PPP3CB, FADD, AGER, MR1, PVR, RIPK3, B2M, HLA-E, HFE, CEACAM1, HLA-G, IL12B, NECTIN2, LILRB1, PTPRC, P2RX7, HLA-B, CD1D, FCGR2B, IL23R, IL12RB1, CD1A, HLA-A, IL7R, CD1E

Column: mmc2.xls-angiotgenesetHUGO-GO_REGULATION_OF_T_CELL_EXTRAVASATION
Genes (5): CCR2, CD99L2, RIPK3, FADD, IL27RA

Column: mmc2.xls-angiotgenesetHUGO-GO_REGULATION_OF_T_CELL_DIFFERENTIATION
Genes (148): CD28, PTPRC, IL36R, CCL19, ZEB1, TESPA1, MDK, BTN2A2, IL12RB1, HLX, LEF1, ANXA1, CD83, RARA, IL27, PRKCZ, MYB, IL12A, GATA3, AP3B1, FANCD2, IFNG, FGL2, NFKBID, RAG1, CD27, CBFB, IL7R, FOXN1, RUNX3, IL23A, GLI3, TCF7, PRDX2, ITPKB, ZBTB1, AP3D1, SOD1, FANCA, RASGRP1, SH3RF1, VNN1, NRARP, GLI2, IL15, ZC3H12A, IL36B, NFKBIZ, IL12B, DUSP10, ZBTB7B, IL4, PTPN2, CYP26B1, KAT2A, METTL3, JAK3, ADAM8, CARD11, IL1B, DROSHA, PRDM1, CD86, IRF1, LGALS9, STAT5B, ZBTB16, BMP4, TOX, CD2, TNFRSF18, CTLA4, IFNL1, IL7, IL23R, EGR3, IL2, PNP, SYK, ZMIZ1, LAG3, ADA, IHH, CAMK4, SOS1, XBP1, VSIR, RUNX1, SOX13, DTX1, HLA-DOA, LILRB2, RIPK2, BCL6, MALT1, IFNB1, HLA-G, RC3H1, IL2RA, LOXL3, ABL1, CLPTM1, NLRP3, SOX4, NFATC2, PCK1, SHH, CD74, CCR2, SLC46A2, FOXJ1, CRTAM, LILRB4, PIK3R6, TMEM131L, ZAP70, CYLD, CD80, SOX12, SMAD7, SPINK5, TGFBR2, ERBB2, SASH3, FOXP3, ZNF683, CR1, SOCS5, HMGB1, RHOH, SOCS1, CD46, SART1, IL4R, IL1A, RHOA, ZC3H8, NKAP, BAD, NCKAP1L, TBX21, IL18, RC3H2, TNFSF4, IRF4, IFNA2, PRELID1, TNFSF9
